Paper: PMC7412415
Gene lists read by software from the paper's tables and supplementary files (Rummagene). Names were converted to human gene symbols, whatever the organism studied; row order is not kept.

Column: JCMM-24-8803.nxml--Genes
Caption: the expression of some markers of ECM remodelling was up‐regulated in active UC (Table **3**)  Comparison the expression of genes associated with ECM remodelling in active UC than inactive UC through ‘limma’ analysisMMP1MMP10MMP12MMP13MMP14MMP19MMP2MMP25MMP3MMP7MMP9VIMECM1TWIST1ZEB1ITGA2ITGA4ITGA5ITGA8ITGALITGAMITGAVITGAXITGB2ITGB3
Genes (25): ECM1, ITGA2, ITGA4, ITGA5, ITGA8, ITGAL, ITGAM, ITGAV, ITGAX, ITGB2, ITGB3, MMP1, MMP10, MMP12, MMP13, MMP14, MMP19, MMP2, MMP25, MMP3, MMP7, MMP9, TWIST1, VIM, ZEB1
